Paper: PMC12574064
Gene lists read by software from the paper's tables and supplementary files (Rummagene). Names were converted to human gene symbols, whatever the organism studied; row order is not kept.

Column: 13229_2025_Article_688.nxml-Table_1-Gene
Genes (9): ADNP, BRAF, CREBBP, KCNN2, KIF1A, RERE, SET, SMARCC2, TRIO

Column: 13229_2025_Article_688.nxml-Table_2-Gene
Genes (23): ATXN1, BRWD3, CREBBP, DYNC1H1, GABBR2, GRIA4, HCN1, JMJD1C, KDM2A, KDM4B, KDM5C, LMTK2, MED13L, OTUD7A, RBM12, SCAF11, SEMA6B, SHANK2, SPTBN1, TAOK2, TRIM28, UBR5, USP48
